Paper: PMC9362980
Gene lists read by software from the paper's tables and supplementary files (Rummagene). Names were converted to human gene symbols, whatever the organism studied; row order is not kept.

Column: 41467_2022_32205_MOESM6_ESM.xlsx-ENCODE_Signatures-TranscriptionFactor
Caption: signatures (Fig. 6) shows that treating several different cancer cell lines with inhibitors of PI**3**  Supplementary Data SD3
Genes (97): NFE2 MYBL2 UBTF PAX5 HDAC8 YY1 CHD1 MAZ PBX3 SETDB1 HDAC1 THAP1 HMGN3 E2F6 KAT2A GATA1 FOXP2 ZBTB33 PML JUN BCLAF1 ATF2 TAF1 MBD4 ATF3 PHF8 TAF7 TEAD4 WRNIP1 ELF1 FOXM1 USF2 CHD2 HDAC2 CEBPZ EGR1 EZH2 RUNX3 NFIC TCF12 TBL1XR1 SRF ELK1 CREB1 RAD21 NR2F2 MYC ZEB1 REST ATF1 FOXA1 NFATC1 NRF1 SP2 SP4 CBX3 BRCA1 E2F1 ZBTB7A USF1 CEBPD SMARCB1 ARID3A E2F4 BCL3 RBBP5 POU2F2 TAL1 CEBPB EBF1 CCNT2 RFX5 BHLHE40 GTF2B GATA2 ELK4 TCF3 SMC3 FOSL2 ZKSCAN1 IRF3 RCOR1 NFYA TBP GATA3 MTA3 SP1 NFYB SIN3A GTF2F1 STAT3 STAT1 TCF7L2 IRF1 STAT5A SIX5 ETS1

Column: 41467_2022_32205_MOESM4_ESM.xlsx-LINCS_CGSes-TargetGene
Caption: cell line as the query signature. The CMAP analysis identifies 258 LINCS CGSes and 83**1**  Supplementary Data SD1
Genes (212): GMNN PI4K2B FOXP4 ATF5 TP53 FGFRL1 OTUD7A HUS1 MEF2C HES5 QPCT TXNIP DDX49 PLXNA1 ERO1A ITGA4 PPP3CB PIK3R1 PCMT1 PMS1 MARK4 MECOM ZNF365 KIT MAP2K4 CDH1 HSD17B2 MICALL1 GATA3 PSAT1 SLC25A15 GGCX KRAS MBNL2 SLC25A22 KIF13B ERBB4 BCAR1 EXO1 CHCHD7 OR52B2 ZAP70 S100P MSRB1 NR1H4 USP9X CDCA4 SNCA THADA MTOR HDAC3 NDUFS4 PKIG GPX3 HDAC1 TCF7L2 HMGB4 ZNF611 TBC1D9B DHDDS SOX5 NASP NSD2 PTPN12 MAPKAP1 PSMD4 SLC9A1 RNASET2 PASD1 SMC1A TAF15 PIK3C3 RB1 CEP162 SMARCD2 GAPDH SMYD3 UBAP2L STX4 HDAC8 PCK1 TGFBR2 SF1 JAK1 RARG LPGAT1 AARS1 FRAT1 MAN2B1 TLE2 PPARG TCF12 KLF2 ATG7 EIF2AK3 NR1D2 DDAH2 MET BNIP3 KEAP1 ATP5F1B AFF4 NSF KLHL21 TSC22D1 SETD7 CHEK2 PTP4A1 H2AZ2 IKBKE AKT1 NADSYN1 MALT1 CPS1 SLC35A1 MYC LMNA RBCK1 IL1R1 ATOX1 PAF1 PARP2 ASL AXL HDAC2 RET RPTOR SLC25A28 CDKN1A PIK3CA PANK2 CHAC1 FAAH ZGPAT PLXNA2 SCYL3 SERPINA6 GPRC5B GNG4 SLC52A2 TP53RK PIAS1 GADD45A ZNF354B TMEM131L PPP2R2C FN1 ARF1 POLR3F NDUFA8 STIL PIGB FHL2 MAST4 PPP3CA TRAF7 ZNF232 HLA-A CASP2 ALDH3A1 BRD3 COG4 TP53BP1 TBL3 WASF3 NIFK AKT2 LHX9 SRPK1 BRAP ACSL1 KARS1 SUPT3H NCAPD2 TPD52L3 FASN MAPK13 PAH CD46 LMNB2 RBBP4 ADCY9 IRGM RHOD MAPK14 CCNG2 BMPR1B APOBEC3H FECH MCUR1 CAMSAP2 DNA2 INSM2 GPR179 MAP2K1 SP3 PPP2R3A RPS6KA1 GCA PAM BZW2 B4GALNT1 FAT1 MED7 SLC25A46 KIFBP HPGD AK4 CCND3 NF1 IGF1R EGFR

Column: 41467_2022_32205_MOESM4_ESM.xlsx-LINCS_Overexpression_Sigs-TargetGene
Caption: cell line as the query signature. The CMAP analysis identifies 258 LINCS CGSes and 83**1**  Supplementary Data SD1
Genes (15): TIMP2 GADD45A TIRAP GADD45B PC HCAR1 ZFP36L1 ASAH1 CSK HOXB13 IGF2 SQOR IGFBP5 RAB4A SLC38A2

Column: 41467_2022_32205_MOESM4_ESM.xlsx-ENCODE_Signatures-TranscriptionFactor
Caption: cell line as the query signature. The CMAP analysis identifies 258 LINCS CGSes and 83**1**  Supplementary Data SD1
Genes (8): NRF1 NR2F2 BRF1 SREBF1 MYC E2F4 BRCA1 SREBF2
